Source: Rummagene, which extracts columns of genes from supplementary tables. Genes are given as human symbols even where the study used another organism, and not in the table's order.

Genes (1627): CHIA, HSPH1, MASP2, CAPRIN1, STC2, DYNC1LI2, HGD, RPL31, RNPEP, GRHPR, LAMB2, GNE, PABPC4, SRP14, KRT8, COPS3, EIF2B4, NAPA, RPS14, IGFBP2, MST1, ECH1, H1-5, PGM1, OSGEP, FRAS1, CBR1, H3-7, RARRES2, ARPC5, CNMD, UGGT1, APOC1, HNRNPL, CSNK2B, RUVBL1, CTNNBL1, PPP2R1A, CALR, PPP1CC, PRDX4, EIF3K, CTSV, FAM53C, COPA, SULT1A1, PCK2, ARCN1, APP, DDX17, EIF3D, ADSL, HDAC1, CTHRC1, TTC38, EHD3, MTA2, ITIH1, ABAT, IQGAP2, UBA1, HMCN1, RBBP4, MTREX, LAMA5, PA2G4, PTGES3, JAK2, GNB2, CLEC3B, AIFM1, PSMC2, AEBP1, APOA2, ECPAS, HNRNPC, CST3, BDH2, PPAT, ADAM10, DPYSL2, CNTNAP4, CPE, SCFD1, PCYT2, ACO1, ME2, USP7, DRG1, EFTUD2, PDCD4, NEK9, API5, RPS8, APMAP, MGAT1, OTUB1, NOTCH3, KRT2, TOP1, HSP90AB1, FGG, TBCB, ANXA6, LYPLA1, SEMA4B, EIF5, SERPING1, MAN2A1, FBP1, LMNB2, PRPF8, LIPA, STIP1, DPT, ADK, PRKAG1, SLC1A5, PTPA, AARS1, BABAM2, FKBP3, OBSCN, BOLA2, ILF3, FTL, F5, NAE1, DPYS, RARS1, APEX1, IGSF8, SAMHD1, NADSYN1, TWF1, ACTR1A, SPARC, PIGR, HYAL1, GPR179, PSMD12, ACADVL, MFAP2, PRKAR1A, CCT4, ADAMTSL4, SH3BGRL3, STOM, CMPK1, PPP1CB, SRP68, EBNA1BP2, AIMP2, SHPK, IGFBP4, SKIC3, DNAH8, ANXA7, SDHB, STARD10, DCPH1, PAK1IP1, SCARB1, RPS19, GALM, CLSTN1, H1-1, UBE2I, EPRS1, PAICS, EIF3H, COPS8, RPL6, NPNT, OS9, GMPR2, COL14A1, LYZ, GNB4, BCLAF1, RBP1, COLGALT1, ANGPTL2, RPS3A, BAG6, COPS2, XRN2, RPS18, SORD, ATP1A1, TNXB, TUBB1, MYL6, RPL4, RALYL, UBE2V1, APOL1, SMOC1, EIF3F, AP3B1, MYH10, ARRB1, MDH1, RGN, SEPTIN9, GBF1, IARS1, SDC1, STAT5B, HGFAC, RPS24, PSMA6, THBS4, SERPINA3, CLTA, PCK1, PDHA1, TMOD2, RALY, DDB1, ECM1, NDUFV1, ATIC, HSPA9, PEBP1, TTN, SAR1B, RPS16, BPGM, ANXA5, TNC, DNAJA3, RAB6D, PKLR, SDC4, MARCKS, F9, FUCA1, ASPSCR1, VNN1, AHNAK, EIF5B, COPS4, IGF2BP1, PSMD5, NIT2, FDXR, ENO3, TCP1, CUTC, PSAP, SERPIND1, CSAD, AK3, ERO1A, PFKP, UBA2, EFEMP2, CTSC, ACTA1, SERPINA5, MYH9, ALDH16A1, PRKDC, MTPN, EIF3E, HSD17B4, HNRNPAB, RPS9, MRC2, ACO2, ITIH3, RAB18, NSFL1C, PLXNA1, TRIM25, MUC6, SPON1, YWHAB, MRTO4, U2AF2, SAE1, RO60, TXNDC5, IPO5, XPO1, YARS1, NAMPT, TNPO1, CPB2, TUFM, SEPTIN11, AK1, RPS20, ALB, ACTN1, LDHB, GBA1, ANXA2, ZC3H7A, NUCLEOLIN, MAT2A, CCT2, DHRS11, FTH1, UGP2, CD63, SIL1, POLR2H, IPO4, TST, PIGH, PPP1R12A, COPB1, CES1, TES, PSMA5, MEMO1, RPL18A, CCN2, NOLC1, CKB, SERPINF1, ELAVL1, ARL3, DDX5, CCT8, RAN, CPNE3, TIE1, MDH2, ABI1, VPS35, GYS1, NRP2, ARF4, VCP, PRCP, HSPD1, GGH, BPIFB1, USP9X, RECQL, PLA1A, RAB14, SH3GL1, PLS1, CCDC154, RPL22, DCTN1, SRI, ANGPTL4, PPID, GMDS, EXOSC4, PRMT5, RBM25, DCPS, RPA1, IGF2BP2, HDLBP, SF3B1, UBR4, PLEC, MTTP, ITIH2, WDR77, PPP1R18, AP1M1, ADGRG6, NRXN1, GANAB, NUDCD2, PGAM1, PDIA5, ALDH1L1, HSPE1, CLTC, VTN, C10orf67, PSMD14, CTSH, HADHB, RAB1B, CD2AP, CTSZ, CACYBP, HNRNPD, HNRNPH1, REEP6, CLIC4, SHBG, PDE5A, CLSTN3, TPP2, DDX39B, GARS1, PMPCA, HNRNPUL1, SHMT2, PSMA3, FBN2, TXNL1, CTPS1, TG, FKBP4, UAP1, PCSK9, EIF3J, RPS25, CCT5, G3BP1, CARS1, NAGA, PDLIM5, PTPRF, IGF2R, PSMD4, HSPA5, SH3GLB1, SMC1A, HCFC1, ADAMTS13, PTPN11, F13A1, HAPLN1, KRT1, RPS7, TYRP1, RSU1, HMCN2, CCAR2, PRSS23, FAH, EIF4B, RPS3, ACAN, PGD, ATP6AP1, ACAT2, ALDH5A1, ME1, OIT3, ACSS3, FTO, CARM1, VIM, CNTN4, ELP3, UNC45A, TTR, AP3M1, GNB1, PSMC5, PRKAA1, ACSL1, DDX6, ATP6V1B2, USP15, LAMA2, PNP, TFRC, LCN15, CCT3, H2AC21, TPM4, RAB3GAP2, COPZ1, ZNF239, RPL9, SLC16A3, CHI3L1, LMNA, CFH, SSC4D, TIAL1, NT5C2, PROS1, GNPNAT1, RPS2, PPIC, FKBP9, FAHD2A, F2, FASN, ERP44, XPNPEP3, HSPA8, PPP1R7, CPQ, TAPBP, SUPT16H, CD81, AP3D1, PFAS, TCERG1, SLC3A2, DKK1, COL18A1, SPOCK2, SDK1, HNRNPF, GDI2, ADD1, DNM2, ETF1, DCBLD1, RNH1, LTF, NUDC, RSL1D1, LTBP4, PCDHGC3, TFG, KPNB1, PRPF40A, ANKRD17, ARPC2, CRYM, PSMC4, APOB, HNRNPA3, CPNE1, LSM3, SF3A3, DCTN4, DNM1L, SERBP1, RAB5A, HABP2, PSMA4, SKIC8, CPVL, BMP1, TNPO3, APLP2, SRM, PSMA2, SDF2, PAFAH1B1, DCXR, C9, RABGGTA, KCTD12, GPC6, CDH1, HK1, GLB1, AMPD2, CUL5, DNAJC10, ITGB1, ACE, TBL2, DDX27, HEXA, RNASE4, PCBP2, SNRPE, ESD, OGDH, LOXL2, FUCA2, TBCD, SNX6, QDPR, IL1RAP, GCLC, FLNB, CPN1, NACA, KRT18, APOE, RPL7, RBBP7, TSPAN14, SERPINH1, PTPRM, PCYOX1L, RRBP1, RPL7A, TPP1, RPP30, MON2, COCH, ARHGAP17, NUP93, HNRNPA0, CFI, C4A, ACTL6A, KNG1, SSB, ATP6AP2, DYNC1I2, RNASET2, WARS1, CCL20, MRPS28, RPS23, PLD3, THYN1, ACAP2, EIF3B, CAPZA2, PDCD6IP, CDH11, HSPG2, USO1, AP2M1, MMS19, CBR3, NEO1, PSMB10, YWHAE, LDHA, ZKSCAN1, CSPG4, TUBA1C, BCAM, NAGK, CDC5L, MDK, NASP, LGALSL, MCTS1, ALDOB, ATP6V1A, BLVRB, C4BPB, DLST, HS6ST1, RBP4, PLA2G7, SELENOP, XRCC5, NUDCD1, AP2A2, F11, ACSL4, KRT10, COL6A2, FGA, SEPTIN8, NOTCH4, TRIM28, VAT1, RACK1, HNRNPK, KTN1, HADHA, ASPH, POSTN, UFL1, PRF1, RAB5C, NEU1, CAND1, YWHAG, AP1G1, RPL23A, COPG1, TRA2B, LGALS1, SQOR, COL6A3, NBEAL2, HSPA13, RPS5, MAPRE2, PSMA1, COL7A1, PFN2, ACOT13, SEC13, EXOSC6, HYOU1, SAA4, CTSB, LDLR, HMGCS1, CYCS, RAB21, ARF5, MGAT2, RPL15, SEC24A, USP14, XPO7, C4B, DDX3X, C7, GLOD4, FAT3, FAM169A, VWA1, COPE, VASP, MOGS, YBX1, PPT1, COL2A1, ASS1, CIRBP, EEF1G, TSG101, ARHGAP1, SULT1E1, C1S, MACF1, ANGPTL8, AOC3, DERA, PGM3, SMPD1, TSKU, IGFBP1, CD74, SPON2, RAB4A, PSMB2, DECR1, THBS1, RCC1, PSMD1, ENPP2, PFN1, DNAJC3, KRT14, OAT, RAP1B, EIF3I, APRT, P4HA2, CRLF1, KHDRBS1, HSPB1, PPM1G, LRRC59, ARPC1A, OLA1, OLFML3, PCDH12, DPYSL5, TGFBI, CAP1, APOC2, LPP, MAPK3, EMG1, DDX1, SSBP1, COPS5, CLN5, EPHX1, SHMT1, PLOD3, RUVBL2, PPP1CA, APOC3, COPB2, EIF4E, ATP5PO, NPLOC4, FUS, CALR3, VPS36, MMP2, FEN1, PRDX2, HLX, BHMT, KCTD11, POLR3B, RPL18, A2M, IARS2, TAGLN, SEC24C, SKIC2, MFGE8, EIF2S3, GPHN, MOV10, ENO1, RPL8, RPLP1, EHD1, SCARB2, GSTM1, DCD, PRKAR2A, ILF2, C2, SEPTIN7, CARHSP1, FBXO22, LRPPRC, AKR1E2, PTPRS, C3, PSMD8, GLG1, EIF4A1, CNTN1, BZW1, SEC23A, DAG1, PSMB4, GNS, OGN, PTBP1, PRDX3, EEF1B2, AKR1A1, RRM1, PRPS1, DTD1, RAB6A, COPS6, GSTP1, COL6A1, SNRPD3, MYCBP2, FUBP1, PCYOX1, NAA15, EEA1, PABPN1, GALK2, FKBP5, FGB, IDH1, SUPT6H, SKP1, CS, PGK1, SRSF1, ROCK2, COL12A1, SERPINE1, DYNC1LI1, PSMD2, NAP1L4, DKK3, HINT1, TIMP3, VCL, APOM, IDH2, C1QBP, CAPNS1, GSS, SFPQ, ACTN4, SERPINA11, LMNB1, CUL2, SF3B3, ACSS2, XYLT2, MPST, CPSF1, DNAJA2, PSMD11, EIF3G, ABCF1, BRD9, SLC45A2, PCMT1, FKBP1A, FAP, EIF6, QARS1, GLUD1, MAT2B, VCAM1, TSLIG3B, RRM2B, CFAP99, NELFB, A1BG, CD44, MAPK14, GAA, ILK, UCHL3, HP1BP3, SAR1A, PLEK, PSMB9, RPL35A, CDH6, LGI1, AP1S1, COL9A1, LUM, CAST, UBAC2, SF3A1, TPR, MBTPS1, PAM, SPTBN1, S100P, ZG16B, FBN1, NUDT21, SNRPA1, DARS1, DCTN2, PMPCB, ERH, PRRC2A, LYPLAL1, SERPINC1, THOP1, BSG, MAN2B1, TCOF1, IDE, GPD1L, MED6, DKK4, VIL1, FERMT3, TMEM130, SULT2A1, PKM, AHCY, NCBP1, DDX21, ST7, RPL14, ABCE1, ARPC1B, PZP, GPS1, PYGB, ATP5F1B, FLOT1, CSE1L, NQO1, SGTA, GAPDH, EML2, PLTP, SRRT, GOPC, ILDR2, SCLY, YWHAQ, PCCA, LMAN2, ANXA4, LAMB1, AGRN, TGM2, MSN, XRCC6, SPTAN1, SEMA3C, PYCR2, PCBP1, ICOSLG, PRDX1, RAB7A, FCRLA, CUL4B, NNMT, HEXB, FSCN1, MSH3, AK4, RAD23B, AP1G2, AFM, VWF, CLEC11A, ARHGDIA, COL3A1, PSMD13, RANBP1, DEK, PLXNB2, LRP1, RBX1, CTSA, B4GAT1, HPX, EML4, TAGLN2, PCNA, FARSA, RPA2, CDH5, PLA2G2A, PPP2CA, SGCE, SNRNP200, LASP1, HNRNPM, CASP6, BUB3, CKAP5, GDF15, PSMB1, KIF5B, IGFBP7, NOTUM, PCSK1N, CPA1, P4HB, SERINC5, PNPT1, ALDH7A1, IGF2, CAP2, CRTAP, CAPZA1, COL5A1, SEMA7A, SEMA3B, PHPT1, CHRD, LCAT, CCT6B, GALNT7, SCN1A, ARPC3, HSPA4, NPM3, COL15A1, CDC37, NCAM1, HNRNPA1, PARD3, ARF6, NSF, PSMC3, PCSK5, ETFB, DNAJA1, SEMA3F, ALDOC, RPL12, THBS3, RPS21, NUTF2, ARPC5L, TGFB1, ADH5, G6PD, NCKAP1, PSME1, SNX1, SNX5, BPIFB2, CSTF3, PSPC1, UROC1, ACOT7, NOP56, PTK7, PDIA3, PEPD, APOH, EEF2, RPL24, KRT19, HPR, VLDLR, AP2B1, CD109, PGLYRP2, MATN3, PARVB, TPI1, RPS4X, PCCB, HNRNPU, BZW2, GUSB, PLXDC2, DNAJB1, EWSR1, EIF5A, SF3B2, TFF2, PDLIM1, EZR, C1R, AKR7A2, EEF1E1, CHGB, RPL27A, RPL27, COTL1, USP5, SRSF7, DPP4, NDST1, AP2A1, CMBL, KRT9, PSMA7, PRDX6, FBLN1, ESYT1, GALNT2, DYNC1H1, TTLL12, LPL, HAAO, ITPA, FAT4, SNX2, KHSRP, FLNA, CCDC13, FTCD, ITIH5, PROM1, MIA, CTNNA1, TFAM, UROD, MAPK1, VPS29, SMARCA4, AGT, HNRNPUL2, ZNF366, CTNNB1, STXBP2, IDH3A, AP1S2, CAPN2, SEMA3A, ACTR2, ALDH9A1, SART3, F13B, HEBP1, TUBA8, CUL3, COMT, CSTF2, STAT3, GSTM3, GSN, RRP9, PGLS, CA3, FAT1, RAB8B, RPS17, RPL23, NIPSNAP1, DPP9, COG2, KLC4, LARS1, LGALS3BP, COMP, AMBP, AHNAK2, SNRPD2, RPS13, EMILIN1, NOP58, ACHE, AIMP1, XPOT, AP1B1, CUL1, FERMT2, RAB5B, RPL35, GMPS, HBA2, CYB5R3, CDC42, KIAA0319L, RCN3, PACSIN2, NPM1, FBL, GLRX3, PDIA6, DPP3, SUB1, GC, LTBP2, RPLP2, STRN3, CTSD, PHGDH, TIMP1, C8B, PIP4K2A, LBP, RTCB, AKR1C2, CFL1, PLOD1, PSMD6, H4C1, FBLN5, SNRPF, APOA4, ANXA11, H1-10, TMPO, PBDC1, CHPF, HADH, TINAGL1, KRT74, P4HA1, LAMA3, LSM6, CHAD, TKT, CRYL1, CFB, EFEMP1, FARSB, CORO1A, TATDN1, MIDEAS, CYFIP2, MIF, EEF1D, ANG, PTPRK, B2M, C1QTNF3, DHX15, SRSF3, GLIPR2, CCT6A, PSMB3, MACROH2A2, PSME2, UGDH, THBS2, TFPI, ANGPTL3, LRP2, SRPK1, CPSF6, FHL1, NHERF1, BAIAP3, TIMP2, FBXO2, ARRDC1, SDHA, XPNPEP1, GSTA5, AGL, ST6GAL1, DHRS2, PPA2, NARS1, POLR1D, NDUFA9, GSR, PTGR2, SNU13, RCC2, AKR1B1, PYGL, RPL28, FABP1, F10, TUBB, ATP5F1A, TXLNA, LSR, PRG4, LAP3, DNPEP, PAFAH1B3, SPR, ST3GAL6, CACNA2D1, RPSA, RPS11, KRT5, PCOLCE, ADSS2, GPC3, ALDH2, COLEC10, TF, PABPC1, ACTR3, UBE2M, MAPK15, TUBA4A, PLG, EIF2S1, AKR1B10, GALK1, MAP4, NID2, RAC1, SUCLA2, GPC1, MTHFD1, ACBD3, WDR5, MXRA8, ALDOA, PEG10, GPI, ABHD10, SMU1, H1-0, NDUFS1, APOL2, SFI1, SNRPD1, HMGB1, PDGFC, LOX, UBA6, HLA-G, RPL5, SNRPA, IQGAP1, RPL11, SERPINA7, UPF1, GFPT1, APOA1, MAP2K1, GAPVD1, ASNS, RPS12, CPOX, NIBAN2, MANBA, UXS1, RPS6, CCDC6, NAP1L1, ACADSB, SCYL1, GPX3, PPME1, RPS6KA3, CTBP1, AKR1C3, TUBB2B, BAG2, RPL30, SDHAF2, NPTX1, CFHR5, RPLP0, DPYD, NID1, DSP, COL21A1, RPL17, SEC31A, MARS1, EPS15L1, COL1A1, CLTB, SERPINA1, FMOD, EIF3L, WDR1, GNAI2, RPL13, ITIH4, PDXK, SEPTIN2, HK2, ADSS1, MAN1A1, B4GALT1, PTPRD, RBMX, QSOX1, PPIA, SPINK1, AHSG, YWHAH, PLVAP, B3GAT3, UBE2Z, SSRP1, SERPINA4, IPO7, PRKACA, CDK16, CFD, PYCR1, ASL, LYPLA2, HNRNPA2B1, DDX42, LTBP3, BMP4, HUWE1, FBLN7, PDPR, TARS1, SARS1, PYCR3, GSTO1, VPS25, TOLLIP, HMGA1, CORO1C, HMGB3, SERPINF2, EXT2, GFUS, SND1, PPIE, IGLL5, TLN1, C4BPA, PAPLN, PARK7, KLC1, OAF, ACLY, DRAP1, S100A1, HLA-A, TALDO1, VCAN, PSMD7, DNAJB11, RPS28, GDI1, PURA, DHX9, RPL29, LIPC, HMGCL, MOCS3, ASGR1, PPA1, VEGFA, ABI3BP, COL1A2, C8G, CP, MASP1, NUMA1, SNRNP40, TPM3, EIF4A3, APOA5, HMGA2, PAPSS1, RPL10A, PSMD3, PSAT1, TIMM13, TWF2, HP, IGFALS, PDIA4, SLC25A31, TUBB4B, DIPK2B, TKFC, ACAA1, DMBT1, PCSK6, FN1, HPD, PSME3, SVEP1, PMM2, CNDP2, NONO, COX7A2, PRPF19, MOB4, HLA-C, FH, CORO1B, ICAM1, MVP, PSMB5, NANS, RAB11B, NMT1, RPS15A, LRP4, TOR1B, GLCE, C5, SRPX2, ARFIP1, RTN4, PSMB6, CCT7, AFP, HSD17B10, LRRC47, MAPRE1, PPP2R2A, RBM12, ALDH1B1, NOP2, ELOB, DDAH2, ITGB3, PSMC6, CLU, SPP2, BGN, CILP2, PTGFRN, STAT1, ALDH18A1, NRP1, OMD, NPEPPS, HSP90AA1, SORL1, GLO1, ETFA, EIF3A, HMGB2, PRMT1, NELL2, MYH14, RPS26, ECHS1, FGL1, ALDH1A1, CAPZB, P3H1, PFKL, PAH, ITGA2, HNRNPR, CDK1, PDE2A, ACAA2, ADAMTSL2, C6, METTL16, CAT, NHLRC2, ACAT1, INHBE, PREP, ARPC4, ENO2, SLAIN1, ADD2, BLVRA, CMAS, HTRA1, GMPPB, GSTM2, IMPDH2, TUBB3, RELN, EIF2S2, PARP1, FN3K, RPS10, EIF3C, ACP1, CSK, SNRNP70, PPIB, CUL4A, MYLK, RAB1A, PSPH, MAT1A, GRB7, EIF4A2, PDGFA, PPP2R5D, LAMC1, SDCBP, GART, PLBD2, NDRG1, ELP1, DDX23, NUCB1, TUBB2A, GLA, KARS1, RAD50, DCTN3, CLIC1, JCHAIN, PLOD2, MACROH2A1, YWHAZ, CEMIP, HARS1, GRN, GAL3ST1, ALYREF, LIMS1, DIAPH1, CEACAM20, CRYZ, HSP90B1, SLC2A1, CYSTM1, RANGAP1, VARS1, REG3A, SPATA7, EXT1, STRAP, PSMC1
Column: jgv-106-02170-s002.xlsx-Identified_proteins-Unnamed_2

Genes (57): CTSZ, AGRN, LUM, MASP1, TF, FGG, SPP2, FGL1, FN1, THBS1, NEU1, PZP, SERPINA7, POSTN, FGB, APOC1, TPM4, RSL1D1, TKFC, APOM, GSTM1, FBLN1, COL6A1, APOA5, MARCKS, F13A1, FERMT3, CCL20, ACOT2, FSCN1, APOA2, LBP, APOA1, APOE, AFP, TUBB1, GDF15, ITIH2, NID1, BHMT, RPS27A, FASN, C7, C5, MAN1A1, SERPINF1, QSOX1, HSPG2, VIM, VNN1, FGA, APOC2, COMP, TAGLN, AHSG, AKR1B1, C8B
Column: jgv-106-02170-s004.xlsx-Cells-Unnamed_3

Genes (35): C4A, HSPD1, KRT2, HSPB1, P4HB, CTSD, ANXA5, FUCA1, HEXA, NDRG1, APOE, CALR, SERPINA3, FTL, CTSA, HEXB, KRT8, A1BG, NUDC, HSPA9, ANXA2, KRT10, PSAP, LBP, APRT, FTH1, CTSB, TBCD, TUBB, GGH, CARHSP1, DLST, C1QBP, PMM2, DPP4
Column: jgv-106-02170-s004.xlsx-Culture_fluids-Unnamed_3

Genes (892): DCXR, UBA1, TKFC, ISG15, AKR1B10, HAO1, XRCC6, HPD, ORM2, FGG, ITIH2, GLRX3, FLT4, GSN, NHERF1, LYPLA1, TGFBI, CNTN1, ARRB2, NDUFV1, TCP1, TKTL2, HNRNPA2B1, DLD, CNDP1, PTGR1, CLTC, ALDH4A1, GPC1, CYB5A, GPX1, CBR1, ANXA2, COL6A3, ABAT, HPRT1, CTSC, CTSZ, PBLD, COL21A1, GNS, DECR1, SAA1, ASS1, PGM1, ECHS1, LDHA, IGF2, SERPINA1, IVD, FABP5, PPIB, CLIC4, UFM1, ECI1, GABRA6, NNMT, APOC2, APOE, GNG12, CCT8, HSPA9, ALDH1L1, GPR84, HMGCL, QDPR, AOC3, GRHPR, SERPINB12, TRAP1, EZR, ADH5, MTHFD1, PRDX6, ACTA2, DSTN, WDR1, ISOC2, PSMB3, COL2A1, HPR, YKT6, AGXT, MRC2, GNB4, FUCA1, ACOT1, PIP, CLN3, ADI1, PGM3, SERPINB1, SERPINA7, APRT, ECH1, ADH6, CREG1, FMOD, PGM2, CDK16, PTPRG, RPS12, F13B, SDHB, CASP14, IGLL1, CRYL1, PCK2, SERPINE1, USP5, LGALS1, ANXA6, GBE1, FABP1, H4C1, HDAC5, FTL, FAHD2A, MAN1A1, PSMA6, LCP1, KRT16, IDI1, APOL1, GNPTG, GPI, ACSL1, GOLM1, HBB, AARS1, LAMP2, TXNDC5, RNPEP, RBP4, HSP90AA1, GSR, ERO1A, C9, KRT13, MYDGF, DDC, GM2A, COMP, LAMP1, ACY3, SERPIND1, SERPINA4, HEBP2, SPRYD4, PDCD6IP, PSMB6, HNMT, CMPK1, CACNA2D1, CAP1, CYP3A4, RPL22, DSP, FGF21, GAPDH, ITIH3, GSS, CASP9, TUBA4A, PTPRB, HSPA5, AKR1A1, CDH2, VNN1, CDH6, CA2, RNH1, CLEC3B, NRP1, CS, KRT8, PSMB1, C4A, TUBB1, PGK1, SULT2A1, VNN2, HSPA8, THBS1, SHMT2, HMGCS2, SAA4, CFHR2, PIWIL3, CBLN4, PTBP1, ABI3BP, NUCB2, PDIA4, PCMT1, SERPINB3, VCL, SERPINB4, SERPINB6, DDB1, FASN, CSTB, HSPE1, DPT, COL11A1, SPARCL1, NPEPPS, GPT, CFL2, GCHFR, TSKU, TTC38, CD276, TPP1, GGH, AMOT, ESD, PNPO, MOCS3, HYOU1, PSMB5, UGDH, YWHAG, MAN2A1, KRT6B, FBP2, SERPINA10, ADH1C, HSPA4, HIBADH, PYGL, DPP7, MASP1, KRT10, CCT2, SPTAN1, HEXB, PSMA1, ALDOC, UGP2, H6PD, TF, WNK1, HDHD3, RFX5, STIP1, PSMB4, KIF1A, SERPINA3, EIF4A2, FLG2, SHMT1, PGAM1, SEC14L2, CPOX, ACY1, F13A1, MAP2K5, PYGB, AK2, ALDOB, LGALS4, ACAT2, AKR1C2, MPST, APOA1, CD59, VPS35, MMUT, MAN2B1, OTC, S100A9, GAMT, ACTN4, ARHGAP36, PKM, FAH, TPT1, AFG3L2, TAGLN2, GLRX, ALDOA, ATIC, NNT, REEP6, NME1, FTCD, TXNL1, SYNE2, AKR7A3, RAD23B, ABHD14B, AFM, NCAM1, HAAO, DPP3, APCS, PPA1, NPM1, C1QBP, CCT6A, PSME2, RHOQ, RPN1, HLX, GANAB, C1QTNF3, LDHB, TUBB4B, C6, JCHAIN, ICAM1, LAMTOR3, RELN, IGFALS, FBLN1, EEF1B2, COLEC10, CRP, CD81, CNDP2, ARPC4, COL11A2, ST6GAL1, RPL14, S100A7, LRG1, ANGPTL8, DDX46, ARF6, MDH1, AHNAK2, IGFBP2, GCSH, MAOB, SELENOP, TKT, ALDH1A1, PGLS, CFH, PRG4, PDIA3, IL1RAP, FLNA, HDAC7, POLD1, IGF2R, LUM, HELLS, RPL12, GATM, KRT2, ITIH4, STBD1, HSDL2, FAP, NUDC, SORD, PSPH, BLMH, ACSM2B, CST3, MSN, TPM4, HMCN1, GSTM3, COMT, CD14, GLDC, SDC4, IDH2, TYMP, B4GALT1, MTTP, ABRACL, CDK17, F11R, PSMA5, OR6C76, MAT1A, MED6, RPLP1, AHCY, IGFBP7, FBP1, RYR3, KLKB1, KRT5, SLC39A14, CPN1, APOB, ASL, IGFBP1, IGFBP3, CLEC11A, VCAM1, NIT1, NPC2, DARS1, ACAN, VTN, TG, AIFM1, ALDH7A1, HADHB, KRT17, DMGDH, SH3BGRL3, PSMB8, CTH, F12, PARK7, IDH1, C7, TGM2, RPL11, SCP2, TXNRD1, GPHN, CTSD, CAT, NUDT5, GLUD1, SKP1, ATP5F1B, GLO1, EFNA1, AKR1E2, MPI, HABP2, RCN3, BTD, KIT, HLA-G, FSTL1, HSPD1, MYH9, DCD, ALCAM, CCT3, LBP, MAP4, FLNB, AKR1C3, GPX3, DPYD, YWHAZ, MYL6, USO1, CRK, VIM, PRAP1, HNRNPC, BHMT, GCLC, SEMA4B, HIBCH, AZGP1, IGLL5, CPPED1, ADH1B, CLU, CYCS, CILP2, PRDX2, SOD2, CALU, GPD1, AREL1, RPS28, PLXDC2, HGFAC, CFL1, C16orf46, PLS3, CFB, B2M, ERP29, NQO2, ACAT1, ADK, TUBB3, C1R, C1S, PCDH12, GSTA5, GAA, CPN2, IFNE, EPHX1, CPS1, TPM3, YWHAH, SERPINA6, AMBP, ACTR3, ZG16B, RCN1, PLXNB2, CD44, NDRG1, SLC25A5, GRB7, NIT2, AGL, IGFBP4, FGL2, NDUFV2, LYZ, DAG1, LMAN2, C5, CNN3, ACHE, HSPB1, P4HB, HSPA13, LAP3, PRKAR2A, PON1, APOC1, ZNF536, APOM, LRRCC1, MMP2, PRDX4, PPARD, AKR1C4, AHSG, RRBP1, PSAT1, ARHGDIA, FKBP2, S100G, HEBP1, PMM2, CCS, SAA2, ACYP2, APEH, HGD, AHNAK, FDPS, GC, AXL, ETFA, CZIB, FTH1, TXN, ENO1, F2, BKGD, PLG, S100A8, PDLIM1, DDX5, YWHAB, HEXA, SOD1, ANXA4, NDRG2, HADH, ALAD, ADH1A, TPI1, DDAH1, PSME1, LMNA, PPP2R1A, PRDX3, CNPY2, PCDHGC3, ACADSB, SUOX, BLVRB, LTA4H, GSTO1, IMPA1, HSP90AB1, C8B, PTPRK, C4B, VDAC3, F10, PITPNB, ITIH1, DDT, FTO, PTMS, GNB1, ERP44, CES2, PFN1, DKK3, SERPINF1, KNG1, F5, FGL1, DPYS, YWHAE, PCYOX1, UPB1, POSTN, SEC24D, APOC3, CAPZB, ME1, PNP, HINT1, NUCB1, PCBD1, GLUL, GOT1, SPARC, LRP1, PROS1, GOT2, ANPEP, FN1, HPGD, CRYZ, CALML5, RNASET2, HNRNPK, RAB7A, ECHDC2, KRT78, OIT3, UGGT1, KRT72, NEO1, SDF4, GLOD4, KRT1, TXNDC17, SPTBN1, ORM1, ARPC5, ARG1, PEPD, TLN1, BHMT2, PTK7, GSTA2, PSMA2, CPQ, LTF, CUTA, THBS4, ALDH6A1, PGLYRP2, TBCA, SUCLG2, PGD, FDX1, KPNB1, VASP, ANK3, CADM1, C1RL, CAPZA1, VCP, ACO2, CAND1, RBP5, SELENBP1, ACAA1, RAN, SERPINF2, ATP6AP1, RPSA, BAAT, PARD3, PSMA7, RPLP2, C3, COL3A1, APOBR, SERPING1, PCCA, HPX, VPS45, RACK1, ARPC2, KRT14, TGM3, CDH13, TTN, FGB, AGT, ACTN1, CDH11, CYP4F22, FAM53C, SPP2, PSMB10, DSG2, S100A6, TXN2, PPA2, ECHDC3, CSTA, CLIC1, PSMA4, AOX1, KRT6A, PSMB2, TUBB2A, ANXA7, PZP, ALB, FBXO2, TUFM, LGALS3BP, LACTB2, S100P, BRD9, COL5A1, TST, POR, C4BPA, TSN, DIABLO, EEF1G, AMDHD1, EIF5A, SDC1, RPLP0, TALDO1, TLR7, PRDX1, TBCD, KRT77, HECTD4, QPRT, GLYAT, ATP5F1A, ICOSLG, AGRN, DBI, GDI2, RPS7, CD109, HINT2, COL6A1, GRPEL1, EHHADH, LDLR, S100A10, HP, JUP, PSMD5, SPR, UBAC2, MTPN, MBD5, A1BG, STXBP5, SERPINC1, DLST, CPB2, APOH, OGN, CTSS, CLK1, CREB3, KRT9, DSC1, HRG, PSMB7, XPNPEP3, KRT18, EEF1D, F9, PSMA3, MIF, SDHA, PDXK, RPS3, EPHA6, TTR, LCN1, RIDA, PIGR, CALR, PSMB9, CYB5R3, PLEC, MDH2, COL1A1, COL10A1, COL9A1, AK3, EEF2, RPS16, HSPG2, HLA-A, DNPEP, EIF6, ANP32A, ACO1, GBP1, NEU1, PAH, KRT4, CTSV, APOA2, ENO3, FGA, PPIA, PHB1, AFP, DPP4, RGN, FUCA2, COL6A2, GSTM1, SBNO1, YWHAQ, TPM1, ETFB, APP, CARHSP1, ACAA2, CTSB, CNN2, DSG1, NSFL1C, LPA, GALM, LAMB1, CLN5, PSAP, HSD17B10, HLA-B, SHBG, GDA, EFEMP1, COTL1, UBE2V1, ADAMTS13, NID1, CFI, CAST, CMBL, SPINK1, CHIA, EGFR, UNC80, UBE2L3, PKLR, DDAH2, CP, COL1A2, APOA4, S100A11, CYP2E1, COL27A1, ALDH9A1, HSP90B1, ARSA, C2, PDIA6, ACP1, AKR7A2, B4GAT1, TAOK3, PEBP1, CES1, ALDH2, FH, STOML3, CTSA, HBA1, PHGDH, PRKCSH, ADH4, LCAT, MGST1, PRDX5, COL12A1, DNAH8, A2M, TUBB, PTPA, HSD17B4, NELL2, BDH1, FKBP1A, ANXA5, STOM, HAGH
Column: jgv-106-02170-s005.xlsx-HBV_vs_Ctrl-Unnamed_2; jgv-106-02170-s005.xlsx-HBV_vs_HBV_BLV-Unnamed_2; jgv-106-02170-s005.xlsx-Ctrl_BLV_vs_Ctrl-Unnamed_2; jgv-106-02170-s005.xlsx-HBV_BLV_vs_Ctrl_BLV-Unnamed_2; jgv-106-02170-s005.xlsx-LFQ_Intensities-Unnamed_2

Paper: PMC12594339
